Paper: PMC7225293
Gene lists read by software from the paper's tables and supplementary files (Rummagene). Names were converted to human gene symbols, whatever the organism studied; row order is not kept.

Column: Table_1.xlsx-Table_S1-Supplementary_Table_S1_Immune-related_risk_genes_and_their_immune_category
Caption: in lung adenocarcinoma patient (41, 42). Detailed information regarding these signatures was provided in **Supplementary Table 3**  Click here for additional data file
Genes (109): HSPA2 IL22RA1 NR5A1 IL1R2 HDGFL3 DKK1 F2RL1 PSMD11 GPI CCK PRLR GMFB FGF12 DEFB123 ACTG1 LCN1 PSMC6 PSMD2 TAFA3 FLT1 AP3B1 PAK2 RELB NTS CCL20 PI3 PSMD8 RAC1 SEMA3C IFNA13 KLRC3 CALCR DEFB106B SEMA3A GREM1 NRAS PAK4 SOD1 PSMC5 CTSL IAPP HSPA1A FURIN DAXX ISG20L2 SHC1 TRHR RAET1L ANGPTL4 MIF IFNL2 PLXNA4 GHSR PSMC3 PSMD1 BMP7 TAP1 APLN NEDD4 KRAS EPGN DEFB110 AMELX LECT2 SSTR2 HTR3D PPARD PDGFB JAG1 VEGFC PGLYRP1 TAP2 IFNL3 SEMA4B PIK3CA OXTR SEMA7A PSME3 GHRHR FGF8 HSPA4 FGF11 PLAUR CBLC PPIA INSL4 LGR4 ITGAV STAT1 BIRC5 RELA NCK2 QRFP GSK3B PSMC4 AKT2 ISG20 IL11 ADM STC1 PLSCR1 REG3G ADIPOR2 CACYBP SEMG2 PSMC1 ACTA1 TNFRSF11A EGFR

Column: Table_1.xlsx-Table_S5-Supplementary_Table_S5_Correlation_berween_immunoscore_and_several_molecular_markers
Caption: in lung adenocarcinoma patient (41, 42). Detailed information regarding these signatures was provided in **Supplementary Table 3**  Click here for additional data file
Genes (10): CTLA4 ICOS LOXL2 SLC2A1 LAG3 CD274 TIGIT LDHA HIF1A PDK1
